Paper: PMC3674587
Source: Rummagene, which extracts columns of genes from supplementary tables. Genes are given as human symbols even where the study used another organism, and not in the table's order.

Column: ar4089.nxml--Symbol; ar4089.pdf-5-Symbol
Caption: multiple gene expression profiles representative of the FLSs from patients with RA and the IL-**1**  Interleukin (IL)-17A-inducible genes as determined by microarray analysis of fibroblast-like synoviocytes (FLSs) from patients with rheumatoid arthritis (RA)IL8CCL20CXCL6IL6CXCL1TNFAIP6CXCL2CCL2CCL8MMP1VCAM1ICAM1CXCL10IL32FGF2
Genes (15): CCL2 CCL20 CCL8 CXCL1 CXCL10 CXCL2 CXCL6 CXCL8 FGF2 ICAM1 IL32 IL6 MMP1 TNFAIP6 VCAM1
